Source: Rummagene, which extracts columns of genes from supplementary tables. Genes are given as human symbols even where the study used another organism, and not in the table's order.

Genes (6): MUC1 MUC2 MUC4 MUC5AC MUC5B MUC6
Column: crg0005-0005.nxml--Antibody
Caption: Immunohistochemistry. Primary mouse monoclonal antibodies MUC**1**  Antibodies used for immunohistochemistry in this study and their sourcesMUC1MUC1cMUC2MUC4MUC5ACMUC5BMUC6

Paper: PMC3280478
